Paper: PMC12721125 (part 112 of 164)
Source: Rummagene, which extracts columns of genes from supplementary tables. Genes are given as human symbols even where the study used another organism, and not in the table's order.

Column: peerj-13-20467-s006.xlsx-c5_go_v2023_2_Hs_symbols-Unnamed_457
Genes (377): SPIDR, SLC38A4, KDM2A, PRMT7, GSK3A, MED1, TFRC, TGS1, PIK3R5, DEFB114, RAF1, RAB40AL, SLC15A2, PARN, TFB1M, MLLT6, KLHL10, PRSS8, PCBP1, ERN1, RDH10, PACSIN2, SMARCC1, GPR83, SLC2A14, IL18, PDCD6IP, TBC1D3E, ERC1, ENDOG, HDAC6, RARA, SART1, TMC4, HOXA13, EPHB1, NFKBID, GDNF, GABRA2, NGEF, EBP, ESR1, POGLUT1, PLCE1, ZWINT, HSPA1B, INTS2, IKBKB, PLA2G4F, HLA-DOA, FANCG, SHROOM2, DUSP1, INS, JMJD8, FXR2, RP2, INTS6L, NAGLU, TBXA2R, VPS35, PIKFYVE, GET4, FBLN1, DYRK1A, TNFRSF13C, SMAD3, HTR2A, IL1R1, MARCHF7, PDE2A, TAF7, TXK, GABRA6, RAG1, LONP1, NIN, GLI2, PPP1R15B, SMPD3, SMG9, MT-ND1, IGF2BP3, MRPL18, GJA3, TAPT1, GPHRB, SLC15A4, SCNN1G, KLC2, IL23A, GPAT2, IRF1, IRAK1, PHB2, TOR1AIP1, GDF1, TMEM106A, P2RY1, RALA, TPR, FAM111B, REV1, FZD10, NLGN2, MECP2, WEE1, NRXN1, FGF21, RPS6KA3, KIF5B, FKBP1A, GRIA1, IFNGR1, NME2, ECHS1, RASIP1, KNSTRN, MAP1B, UBAC2, H2BC15, SUFU, MESP1, MYO18B, SRGAP2, MIP, TUBG2, POTEJ, MXD3, DYNLT2B, FGG, RMI2, TRPM6, RHOA, DOC2B, MIB1, SESN2, DTL, NAMPT, FGF10, MINDY1, NR2F2, KLRC4-KLRK1, DIO2, GABARAP, EIF2B2, JAGN1, OST4, SLC32A1, NEDD4L, KRT18, OR2H1, NEK10, MOB3B, ME3, NOTCH1, KCNH3, MYOC, UNC13D, DEFB129, LILRB2, RAE1, EPGN, RAB27B, LPAR2, RC3H2, SLC8A1, TRIB2, LIMD1, KCNB1, TNFAIP3, MAP3K12, HACD4, TTBK2, STX4, TACR1, LIN7B, TNFSF11, RIOK2, GPR68, PCCB, MTDH, IFITM5, FN1, OR8K3, OR8G3, RAP2C, SFPQ, SLC9A1, UGT2A1, TEX2, LGR4, KCNIP3, SLC25A51, HDAC7, RPS6KA1, FKBP8, FOXJ1, GSTM2, SLAMF9, IFNW1, HOXB7, PER1, WLS, ZNF827, LIMS1, PTPN2, HOXA10, SLC26A3, CYP27C1, TPBG, FLNA, RAET1E, LMAN2, PARK7, EIF2AK3, HMGA2, TMOD1, ZNF729, PLA2G4A, NOP53, PYHIN1, NR0B1, PSMD10, RNASEH2A, RFX6, SLC1A3, DLC1, THY1, NFE2L3, POLA2, PDPK1, EPHA2, MAP1S, TRAF6, ITGA1, LATS2, VAV3, ID2, SPHK2, TERF1, DDX23, EZR, IFT25, SPTBN4, TNFSF18, ENTPD1, SPAM1, FOLR1, KRT17, KCNC1, RTBDN, FABP4, HES5, SEMA4F, RB1CC1, RPTOR, OR5J2, HMGB2, ITGB2, WBP2, NR4A1, PPARG, PTGES2, XCL1, ISLR2, SRA1, GGT1, LARP1, OR2G2, NEK11, MMRN2, PPP3CA, DHX16, PABPN1, LZTS2, MED28, SCIN, PLSCR1, EIF1AY, STOML2, KLRC2, PPP3CC, UBE3A, PAN2, STMN1, TRIB1, MTOR, MAGEF1, FTO, MSC, GABARAPL1, PAN3, SYT12, MAPK3, YAP1, PSIP1, RACK1, RPL6, WNT7A, LRRK2, PAX6, VAMP7, SLC6A5, NUDT16, F2RL1, GSS, TBC1D22B, HMGCS1, PDE3A, EXTL3, PLEKHG5, NGFR, SLC25A47, ROCK2, GABRR3, SMDT1, EFHB, TNF, MRPS15, TAB3, TAF9B, MED17, SGCA, PMS2, HMGCR, IGF1R, TIGIT, UBD, KRTAP5-1, SEMA4D, MLH1, FOXO1, MAP2, EIF4G1, HIP1R, TNFRSF13B, MAPK8, MC1R, RYBP, KAT6A, TSPAN6, RNF175, TWF2, MITF, HNRNPU, SRSF6, HTR1A, MSH2, TBX4, TSSC4, ZAR1, SRC, FARSB, RGS6, MARCHF9, PRKCZ, LOX, HPGD, XAB2, PCDHB12, DPP4, PREX1, RHBDD1, KCNJ8, TBC1D5, PICALM, LAPTM4B, HADHA, SERPINA10, TRIM37, WHAMM, INCENP, UQCRH, RABIF, USP17L2, MGARP

Column: peerj-13-20467-s006.xlsx-c5_go_v2023_2_Hs_symbols-Unnamed_458
Genes (370): S100A10, XRCC2, ENTPD2, DZIP1, TRIB2, RHOQ, PACSIN2, TOR1AIP2, NRXN3, SLC8A2, PXYLP1, KDR, ELANE, PCDHB13, HMBOX1, MOB3C, PCK1, NCK1, ZPR1, NCF1, KCNH4, MINAR1, IL1A, DOCK2, PHB1, RDH10, OR5K1, LIN7C, RGS7, KIR2DL4, SLC38A5, EIF3F, RPL7A, TXNL4A, SRC, RALB, IST1, TUBGCP2, KCNIP4, PPFIA1, RHBDD2, TMC5, MED18, NEK11, UXT, FOXA1, PHETA1, STOML2, GPAT3, DRD2, GSK3B, PLCG1, TREM2, F2RL2, ZBED3, PER3, VCAM1, PAN3, RARG, SLC4A2, KRT18, EHBP1, SRPX2, PYGB, HTR1B, HOXD11, TYRO3, PICK1, NR1D1, MAPK9, GPR84, GADD45A, LTA, STXBP1, THOC1, DHX29, GLI3, PRKDC, LCMT1, NLGN1, SRGAP3, TH, TNIK, EFNA1, DLG5, TNFSF4, PCBP2, ITGB3, TNFRSF13C, HMX3, NR4A1, TIRAP, RBM15, RAG1, SLC26A6, STAP1, PJA2, KRTAP5-10, SERPINB2, SEMA4F, RGCC, IL11, HMX1, MRPS27, H2BC17, SSX2IP, LDLR, GTPBP1, GPRASP3, OR8K5, WIPF1, TPX2, RTN4RL1, NFKBIL1, EBPL, PRMT9, EXOC3, MED1, YBX1, LRP8, LONP2, ING2, LOXL1, MAJIN, RNF180, TAL1, ERGIC3, SCRIB, FGL2, SEMA4G, NUDT21, DDX39B, GABRA3, PDE4DIP, DUSP10, ECI1, MAPKAPK2, HOXA11, MATR3, HDAC9, PQBP1, INTS7, PRKAA1, LPCAT3, TGFB1, SYT4, UCP1, GSTM4, RNASEH2B, RAPGEF2, HEXIM1, HADHB, INTS5, NEIL1, KAT6B, TERF2, TBX5, TRPV4, PPP3R1, LIMK1, EFHC1, PSEN2, ZBTB1, STOX1, TNFRSF14, TSPAN8, HTR2B, SESN3, ENDOV, IKBKE, VRK1, MYD88, SUMO1, FLOT1, KLK14, TKFC, DDX24, SIPA1L3, TWF1, REV3L, SLC25A48, IGBP1, HRH1, MYO19, PINK1, QRICH2, RPS6KB1, MAGED1, TACSTD2, KCNB2, GRID2, TRIB3, FADD, GDF10, TASL, KRT8, HDAC8, IRF2, ZNF750, POM121, NSMCE1, NEK2, RAET1G, MINDY2, GAK, HORMAD1, SLC27A5, TMOD2, EZH2, OR2G3, IL1RAPL1, MCOLN2, HSPA8, TBX1, RAB40B, IL24, UBE3B, NPAS2, PACSIN3, OR2H2, FLCN, LINGO2, TNFRSF21, HLA-DOB, TBC1D25, TMF1, SMARCC2, SLC6A9, MOV10, KLC3, F12, FGF4, P2RY12, RDH11, DISC1, FANCL, METRN, MGAT3, ERN2, SNAP23, LARP1B, KCNMB1, STAT1, RPGRIP1L, PANK1, PLA2G4B, RUFY4, ID3, NIBAN2, RAN, SIRT1, SHMT2, MEI4, MXD4, OSTC, ITGA3, RB1, MAP4K4, MED29, NR5A1, NODAL, SMAD4, UTRN, PDE4A, TFB2M, PDE5A, SMPDL3A, SMAD7, IFNL1, CYP2A13, PERP, GAD1, ESR2, VAMP3, MT-ND2, DEFB124, FGF8, MAP1S, IFT27, IQGAP3, KLRC3, SEC61A1, FOXJ2, FAS, FYN, THBS1, SBDS, OR8G5, SLC11A1, WNT10B, TBC1D3F, MSGN1, POLB, PLXNA3, PATL1, TNFSF12, MRPL19, UBB, HAS2, TNFRSF11A, GRAMD2A, EPHA1, PLN, EPHB2, DEFB130A, VAMP8, HOXA5, WFS1, RAG2, SLC34A1, MAP2K1, GJA4, MAP2, TRAFD1, IRAK2, FAM47E, GABRB1, SNCA, ITGA2B, RPS6KA2, FOLR2, NME5, USP44, MARCO, MSTN, SGK1, PPP2CA, SLC16A1, PTEN, RASSF2, MECR, EPHA3, HMOX1, PLA2G5, DUOX1, MARVELD3, JAK1, TBXAS1, PARP1, GFAP, LGR5, FBXO5, TRIM38, IFT122, PRG3, FZD2, ASPNAT, FUZ, SPAST, WNT1, NOTCH2NLA, KDM2B, LILRB3, SLC22A17, TAF9, KCNC2, MSH6, MLC1, STAT5B, NLGN3, ZAR1L, IGFBP5, EIF2B3, EIF1B, MLXIPL, FOXRED2, TBK1, PWWP2A, KLRD1, RAB6A

Column: peerj-13-20467-s006.xlsx-c5_go_v2023_2_Hs_symbols-Unnamed_459
Genes (372): TREM2, DEFB130B, SIN3A, SHANK1, PRKAA1, LPAR1, GSTO1, GABPB1, POLG2, SMARCA1, KCNH5, TTLL12, DLL1, MDM2, SLC38A6, LRP1, PIP4K2A, RARRES2, PLXNB3, TNFRSF17, IRF3, GSTP1, NUP98, URB1, HERPUD1, PAK1, GAD2, NEK2, DISP3, EFHC2, PDE4B, SPATA46, TRPV5, PCDH17, FZD1, MARK2, IPO11, ID4, OR8S1, PTGS2, NUCLEOLIN, GAS6, GPR85, IGF1, NBR1, RBFOX2, DDX25, FOXA2, EIF3H, HECTD1, XRCC5, SNX10, TBL1X, MAP2K2, TBX6, GGA1, TNFSF9, TSC1, MGST1, LRRK2, RAB8B, EXT1, UBE2A, VAPA, MED30, NFIA, TMIGD2, LINGO4, GAS1, GTPBP2, TBC1D3, HEXIM2, PCK2, DROSHA, WIPF3, KLRK1, PIK3C2A, KCNE1, SLC2A6, THOC2, VSNL1, MTOR, RB1, FAM3B, KLC4, RPS2, TWF2, NR1H2, NSMF, LGMN, IFT43, PANK2, SLC25A5, NSMCE2, TBC1D3G, MPIG6B, RAB40C, PAX5, ZP3, IKBKG, TMC6, MAP4, RAPGEF6, ZNF76, ESRRA, PLEKHA1, NOTCH1, PYGL, MRPS31, HOXA13, F10, TBX15, MYO1A, FXR1, LHB, CYP2A6, RASIP1, KLRC4, TNIP1, SLC34A1, TGFB2, SVIP, STARD10, INTS8, L1CAM, THEM4, KDM4A, KCNJ1, SLC8A3, FOXJ3, YJU2, SMUG1, PHETA2, SLC16A12, TRIM27, VAMP8, NES, FOSL1, SYT7, NLGN2, GRIA1, ECH1, XPC, F2, PRKAA2, MED12, TRIM75, EPHA4, RNF13, H2BC18, SIRT2, DZIP1L, ITGB5, PCDHB14, TBC1D26, LARP4B, TBX21, TNFSF11, DHX30, PRAG1, PKHD1, SLC9A8, PHB1, TLR3, PTPN22, PPFIA2, PLCG2, ERO1A, PEX14, MRPL2, MPV17L2, RARA, HNRNPA1, TUBGCP3, E2F4, SLC8A1, HOMER1, NINJ1, TNFRSF14, VEGFA, PLA2G4C, ITGA5, PYCARD, ITGAL, KAT7, IL12A, LATS1, RTN4RL2, MXI1, MIA3, STPG1, FZD4, EMP2, EPHA2, PLSCR1, RPTOR, HNRNPU, NPM1, TAOK1, RACK1, ZBTB33, HLA-DPA1, NCOA4, FGF8, FTCD, UBE3C, MFF, RPS6KA3, PAPOLA, EPOP, OR5K2, SNAP25, IFRD1, MAPKAPK3, KCNC1, VAV1, KCNQ1, SDE2, GJA5, STARD13, IL27RA, HAO1, PATL2, RDH12, UNC13A, RNASEH2C, POU3F2, STING1, REXO2, GHRH, FLOT1, STXBP2, DDX3X, PDILT, ITGA1, NME7, ERLEC1, EHD1, SVBP, RUNX1, TNMD, HRH2, HSPD1, SFXN1, MMD, RHBDD3, TRIM5, SEMA4G, PRPF18, FGR, MAPK7, NFKBIZ, RPL38, FHL1, LOXL1, SLC46A2, TMOD3, MSX1, EIF2B4, NAALADL2, DUOX2, GPAT4, RAN, TENM1, IKBKE, GLUL, HNF1A, MDK, HOXA7, RHOXF1, SLC24A1, MRE11, TRIB3, RGS8, PHB2, STAT1, DPH3, DUSP22, SAMD4A, GDF11, JAK2, MBD1, HOXD13, STIL, FBXO8, GABRA4, GRID2IP, MAP2, OR2I1, FAM9A, SEMA5A, TERF2IP, OR8H1, ECI2, HNF1B, RAG2, IFT140, FLOT2, NRAP, ZBTB16, RNF181, RB1CC1, NOTCH2NLB, WNT11, EGF, SFRP2, IL33R, HDGFL3, MED21, RPA2, SLC16A3, FANCM, MYO1G, ENO1, SUCLA2, TOR1B, MAP2K5, MAPKAP1, KRTAP5-11, KIR2DS2, NLGN4X, SMARCD1, NEK3, SSX2IP, LRAT, FABP5, STAT2, PFKFB1, RBM20, PPP3CA, PALB2, WIPI1, TYROBP, TP73, LDLRAD4, TLR4, PPP3R2, CDC50A, VAMP2, SERPINC1, PAICS, RGMA, IRAK3, SEPTIN4, PWWP2B, SLC34A2, LIPA, MEIG1, GABRB2, SIX1, IL1B, DEFB130A, GPRC5B, LTB4R, HTRA2, KIAA0319, TCIRG1, FASTKD2, HTR1D, S100A8, OR2G6, EIF2A, ENTPD3, IL13, NR5A2, KRT19, KMT2D, PRKG1, MAP2K4, MT-ND3, INO80, TLE5

Column: peerj-13-20467-s006.xlsx-c5_go_v2023_2_Hs_symbols-Unnamed_460
Genes (376): TBC1D5, NTF3, OR8U1, IRAK4, KCNH6, KCNQ3, STAT1, NF1, PRKACA, RASA1, NOTCH2NLC, GSTO2, TP63, MSX2, PMP22, WWP2, HOXA2, HNRNPA2B1, RGS2, LRP5, PHB2, HTN1, RBM24, LTF, RPA4, MEF2C, GUF1, PIKFYVE, GPR87, EIF2AK1, SLC4A1, VASN, PAK2, HOXB13, NBN, FHL2, MKRN2, STAT3, FZD10, TUBGCP4, ERO1B, GDF15, TECPR1, ELANE, MEIKIN, KRTAP5-2, SMARCA4, MDM4, SLC16A2, MAP2K4, KRAS, SLC8A2, QPCTL, UBA5, SUPV3L1, LDLRAP1, PIP4K2A, MEFV, F11R, RNF168, ZNF770, NDUFA1, EIF2B5, RABEP1, ITGA8, RASGRP1, THEM5, FBXW7, PLVAP, SND1, HOPX, FADS1, MRPL1, TNFRSF1B, SUCLG1, PFN4, TNIP2, RPS26, WNT11, SMN1, RNF182, LOC102724560, RARA, TMOD1, NEK4, IL2, E2F4, HERC1, RTN4, FOXK1, STK33, TCAP, STAT6, GABRA5, TESK1, SLC18A2, MGST2, RGS9, TGFBR1, RPS6, SERPIND1, SNX19, TMC7, TLR4, PFKFB2, FASTKD3, UNC13B, GABRB3, RBM15, NR1H3, NRDE2, SEMA5A, MPL, ENG, SLC34A3, UBE2B, STAMBP, POM121C, DPP10, SLC25A51, FN1, CDC50B, MRPL20, SOD1, NKX2-5, MT-ND4, SIX2, VAMP3, HHAT, ECSIT, POU4F1, UBE3D, IGF2, PLA2G4D, XRCC3, HAO2, GRIA2, KNL1, SFXN2, GRIK2, STXBP3, PRLR, IFITM5, NFIB, TUBG1, NSMCE3, SIN3B, RDX, SEMA5B, MAPK8, SLC39A9, IL21R, NLGN4Y, PPP1R9B, GJA8, TNR, S100A10, TAOK2, HTR1E, NEK6, KLHL1, ZDBF2, SLC17A1, FGFR1, PRKCD, MYB, ESRRB, SAMD4B, TMEM126B, GGT7, NCOA1, DDX27, SYNGAP1, KCNJ10, EPPK1, PCSK9, TNF, RBCK1, TUBA1A, IL18, TREML4, GREM1, MON1A, SPESP1, IRF4, URB2, ITGB7, TNFRSF18, MAP3K3, PANK3, TBC1D3H, LMO4, VAV3, MAP2K7, VEGFB, KDM5A, RUVBL2, RAB5IF, PANK1, SNAP23, KISS1, RHBDF1, LATS1, INTS9, PAPOLB, FLT1, OR5K3, THOC3, IL12B, RAD54B, WLS, MBTD1, MAP6D1, PHLDB1, DYDC1, GHRHR, TOR2A, MFSD2A, ECHDC1, EPHA3, SMARCD2, FAM3C, IPO5, SLC9C1, KLRC4-KLRK1, DEFB131A, RBL1, MICALL1, KRT2, DEFB130B, IFT46, EXT2, STEAP1, HLA-DPB1, UBE2K, ENTPD4, LSG1, LAMA1, NME8, SEPSECS, FBLN1, HRH3, HECW2, PIP4K2B, ITGAM, SFRP5, PAPOLG, FZD3, RPS6KA4, TRIP13, LLGL1, DLL1, DHX32, TBL1XR1, F2R, IGF1, EHD2, HPGD, HGF, FLRT2, PHPT1, LPL, VCAM1, SLC24A2, LPCAT1, MARCHF2, IL10, LATS2, RFC1, JAK3, HNF4A, PYGM, DTX3L, S100A9, NAGK, TBC1D2B, MAPK1, GAS6, TCP1, DDX4, OR8H2, ECT2, YJU2B, WNT2, TPBG, OR2J1, INPP5B, NXF1, PRPF19, PDHA1, ZEB2, GUCA1A, GARRE1, RCC2, IL33, GGA3, RELA, SHANK3, NDFIP1, NINJ1, MED31, HOMER2, CYP2A7, MRPS9, TLR6, PDE4C, TMOD4, TRIM52, ERP29, KAT8, NOTCH2, SYBU, DLX1, FZR1, SERINC3, EGFR, TYRO3, LIG1, IREB2, SLC4A2, SLC38A7, GPC1, GOLGA4, KCNC2, ITGA3, TSC1, MRNIP, REC8, PAX6, VDAC1, LHCGR, PREX1, RNF14, GATA1, MED27, IFT172, MYO1B, HTT, PTK2B, RNASEL, OR2H1, FAM9B, PCBP4, RDH13, FOXB1, TSC2, TBX3, DUSP26, LRP1, NLGN3, FIGNL1, NRAS, NSFL1C, PTTG1IP, PLEK, FUCA1, GAP43, POLR1G, FOXC2, POLR1B, MAPKAPK2, TACR1, MNDA, EPHA5, RAD23A, PCDHB15, LXN, MAVS, PRAME, PKN2, YAP1, PCDH8, KIR3DL1, STK11, HOXC9, TPRG1L

Column: peerj-13-20467-s006.xlsx-c5_go_v2023_2_Hs_symbols-Unnamed_461
Genes (376): KCNJ11, RDX, SNAP25, SFXN3, SSB, NRG1, SLC16A7, DUSP3, PARG, ZFP36L1, TECPR2, LMOD1, STMP1, TNF, FOXD1, S100A10, NMU, PRKCD, MTF1, GRIA3, IL1A, TEN1, HOXA1, MED4, LRAT, PBX3, POU5F1, TRIM62, EPS8L1, SLC25A52, MDM2, TUBB, LDLR, GAS2, UMOD, TPD52L1, LEPROT, GID4, MARCHF3, SEMA5B, RBL2, XPC, PLOD2, MRPL21, HDHD5, DEUP1, TNFRSF19, KIT, MT1G, SLC24A3, NCOA2, TUBGCP5, KLRB1, GORASP1, IPO7, NAGLU, SPINK2, RNASET2, HTR1F, JARID2, MCRS1, SIX3, PPT1, EPHA4, TBC1D3I, STRN, DMAP1, FETUB, NUMA1, PRKAG2, GRIK3, POU4F2, GATA2, SLC17A2, SZT2, EIF3A, KCNQ1, SHOX2, NOTCH2, LY75, FIGNL1, TMC8, ENTPD5, NTF4, FLT3, NCKAP1L, CYP2B6, SERPINE1, MAPK14, RTN4R, MRPL10, OR8H3, IGFBP5, ENY2, FLRT3, FBLIM1, PPP2R5B, PRAMEF1, GABARAPL2, IFT52, HRH4, NSMCE4A, PICALM, TBCD, FOXK2, DHX33, PRNP, RPS6KA5, RPL24, HOXA3, SHQ1, MRAP2, IRGM, TCF15, RNF169, HTN3, UBE2C, S100A4, TIMM44, LTK, ELOB, RNF183, RB1, LLPH, FBXO43, STIM1, IL34, RBPJ, NOTCH3, LAMA3, TACR2, HOXB2, RAB6A, KDM1A, SLC8A3, NSD2, HGS, STARD13, HOGA1, KLRD1, TLR6, GPD1, KLHL17, RELA, RARB, IRF5, SLC7A1, DTX4, ZFP57, TTK, SMARCB1, ESRRG, MCM2, PANK2, STOX1, MAP3K4, MERTK, PDHA2, GZMB, PAPOLG, VEGFC, MED30, IL23A, TMOD2, QSOX1, F2RL1, RELN, KCNH7, GUCY1B1, PLAG1, FGFR2, MAP7D3, KRT9, WNK3, WNT2B, KXD1, EFHD1, ITGAV, TNNC1, NODAL, KCNC3, STAT4, RHEB, MAPK8IP1, LRP6, PDLIM7, RPSA, RACK1, SURF1, GDF2, DPP6, HNRNPA0, LCA5, OR8U3, MMP12, TRH, MGST3, TBP, SMARCD3, ZNF703, MIEF1, THOC5, SLC2A4, PFKL, IRF1, MAP6, EIF2AK2, ERP44, MYC, YTHDF2, EXOC1, GABRA6, IGFBP2, GRID2, EHD3, TRAF6, DYDC2, MFSD8, HPSE, RGS4, MRTO4, NYNRIN, FAM3D, GHRL, UBASH3B, TCIRG1, NLRC3, SLCO4C1, TNFRSF14, NLGN4X, NOTCH4, RECQL, OR2J2, INSC, TMEM41B, PLA2G4E, HLA-DQA1, GARS1, PANK4, MYO1C, PCDHB16, NDUFAF2, FZD8, FURIN, FAM9C, REST, IL12A, KDM5B, VAMP7, STXBP5, TOR3A, YTHDC1, SOD2, SMN2, EDN1, PIP4K2B, SLC4A4, RHBDF2, KRT20, LIPA, TBX4, HNRNPD, SEMG1, GSTP1, NR1H4, SUCLG2, FZD4, OR5K4, LRRC26, GPR88, PPIB, NEUROG1, FOXF1, EPHA6, NFIC, F2, TMEM135, ITGB1, SFPQ, PIP4K2C, LHFPL2, MPC2, RASSF2, TSG101, UBE4A, POM121L2, TGFBR2, MAPKAPK3, OR2H2, UNC13C, IL23R, EID2, GJA9, NFKB1, PRPF3, USP16, PTPN3, RDH14, ECHDC2, HES1, PRKAR2B, TNIP3, PINK1, RNF6, ITGA4, NEK5, SH2B3, LRG1, UBQLN1, H2BC21, MICALL2, PRKDC, RBM14, PHLDB2, NDUFA10, FOS, GBF1, E2F5, SEMA6A, PCID2, KRTAP5-3, GABRD, RAD54L, EIF2S1, MT-ND4L, IL13, MYD88, FLCN, ENPP1, TRIM24, SCOC, RAB40A, FAM107A, HOXD10, ZNF780B, STAT5A, HGF, PDE12, TREX1, MEIOB, SIRT1, MPO, TFPT, RBP4, VLDLR, TNFRSF21, PGAM2, VEGFA, VCAM1, HHATL, RAD23B, DDX28, SNX4, MST1R, RANBP2, PARK7, RPS7, SYT4, ITPKB, DMD, VIP, SLC39A1, DEFB131B, HUS1, PCDHB13, SLC46A3, EXTL1, PDE4D, SLC36A1, TBC1D3, IFT122, IPO5, PIBF1, PON1, RFC2, WNT4

Column: peerj-13-20467-s006.xlsx-c5_go_v2023_2_Hs_symbols-Unnamed_462
Genes (376): ECHDC3, PPM1A, TIAM1, DHCR24, MICAL1, EHD4, OR8I2, MGAT3, TWIST1, GABRE, ROBO2, POT1, SMARCD3, RICTOR, SLC19A1, SLC25A53, SERPINE2, NTN1, NUAK1, ETV2, GPD1L, FBXO5, MEIOC, NPFFR1, NOG, MRPL11, FANCA, FGD1, SLC24A4, SEMG2, FGG, FKBP1A, IPO7, SLC9B2, RNF183, H2BC26, HOXB4, DDX31, IL27, SIRT7, TMOD3, HLA-DQA2, PRPF31, SMARCE1, MEGF8, MED6, S100A6, RFC3, RBBP6, RB1CC1, TRAF2, SIRT2, DUOX2, USP36, HOXA13, TENT4B, NCOA3, NLGN4Y, UBQLN4, DEFB4A, SH3BP1, PDHB, EBI3, SULT1A1, TMIGD1, STX3, KDELR1, SLC39A10, TAOK2, NEK6, TOR4A, IL12B, TENM1, KLRK1, MYOCD, LRRC38, IRF3, TCF21, IRF6, LY86, DEFB132, LARP7, F3, STOML2, MARCO, KAT2A, MYO18A, FLT4, IFT140, HNRNPK, EIF2AK3, TCF15, SACK1B, SEMA6B, RIC1, MMP26, F2R, MRGPRX2, ITCH, UBE2D1, SLC5A5, FOXO3, LRRC26, PIBF1, YAP1, PANK3, FZD7, TMF1, LHX1, NELL2, HHEX, PABPC1, RBPJ, NFIL3, TBC1D24, MDM4, HOOK1, ENPP2, LEP, VEGFA, UPK1A, LCK, GBA1, RDH16, RAB10, TGFA, XIRP1, MTDH, RUFY3, LEPROTL1, FMR1, ITGA6, IL15, TRPM4, MREG, TRPV4, TBC1D3K, PIP4K2A, MAPRE1, TNNC2, ZNRF3, KDM3A, INTS13, FAM3B, HTR1A, POU4F3, SLC1A1, LAMTOR3, UBE4B, LPIN1, MRPL22, PREX1, STARD8, IL25, YWHAH, ITGB3, EPS8L3, HPGD, PKD2, ZBTB7A, IFT57, ELAC2, STC1, ZFX, MIEF2, KRTAP5-4, TEX264, GPER1, PDE2A, ZNF782, GID8, GJB1, PIP5K1A, NSMCE1, ECE1, MAPK7, NME6, UCN, MAPK8, SNCA, KCNC4, MED31, WNT3A, DHX34, PARK7, TBPL1, GABRB1, GCH1, NFKBIA, PRMT1, PCDH17, FOXL2, TNFRSF1A, MCM3, EMD, TRIB1, PRDM14, PAPSS1, NPY, RAD54L2, FLNA, VPS35, TMBIM6, EP300, PARP14, SFRP1, PRAMEF10, EEF2K, SNX6, ENTPD6, TACO1, FZR1, EXTL3, RPSA2, HTR2A, HIF1A, KCNJ12, NR3C1, STXBP5L, TRIM8, VMP1, SIX4, NUP35, RFX2, NDUFA11, MYO1D, VEGFD, LAG3, OR2J3, SEMA6A, HOXA4, SMURF1, DRD1, ESYT1, FOXG1, HNRNPA1, STAT5A, PSG9, HES5, RPS6KA6, UBQLN1, MAPK8IP2, PPM1F, PCLO, UNC13A, GRINA, PARN, PTPN6, PEAR1, MIF, EXOC2, CYP2C18, LMOD2, IL6, PLOD3, RAD9A, RBM47, HOXB8, SLC17A3, KITLG, MAPK3, PDE5A, SLIRP, MON1A, NUPR1, HYAL2, FBXL2, MT3, RHBDL1, GHSR, PGM3, FOSL1, RARG, RAB6B, KLRC1, EPHA7, RELN, DMPK, RIMS1, GRIA4, KDM5C, MAPK1, MAPKAPK5, RECQL4, STK24, SACS, GRIP1, IPO8, IHH, TUBGCP6, HRG, RNF185, NCR3LG1, GPRC5A, EPHA5, SPPL2C, PFKM, DYNC1H1, PCSK9, PLEKHA7, UBASH3B, TMCO1, HLA-A, OR2I1, UQCC3, NAIP, PRKCG, KRT222, TNFRSF8, TK2, GAL, GDF3, KDM2B, GAS2L1, PLA2G4F, SLC4A5, RET, TNFRSF4, RSPO2, TF, SMAD3, SNAP29, PPP1CC, LYN, WNT3, EIF2AK2, IZUMO1, ITGAX, MT-ND5, MID1, NCOR2, FYN, KLHL2, LRP6, GSTZ1, RB1, PRKCI, MXD1, HEXA, TOGARAM1, RPL26, LRGUK, HABP4, TTN, ELOC, SYF2, IL4, RDH10, THOC6, OR8U8, GBP5, TBC1D30, SLC36A2, POLQ, RAB40AL, VAMP8, RBBP8, ZFP36L2, RNH1, VNN1, PIDD1, HVCN1, NLRC4, LMO4, PRKCB, OR5L1, MKRN1, SFXN4, KCNH8, NPHS1, EIF4E, PIF1, SCT, TXNIP, SYT7, MTF1

Column: peerj-13-20467-s006.xlsx-c5_go_v2023_2_Hs_symbols-Unnamed_463
Genes (381): EFHC1, SNAP25, KDR, SPX, FGD2, PPP4R4, MYOZ1, MID2, RFFL, GCHFR, USP39, SLC1A1, RNF186, SLC17A4, HIPK2, UPK1B, INTU, F2RL1, VSIR, MMP3, UFD1, MTCP1, LRRC52, TMEM108, SNAP47, SIX5, LY96, TAFAZZIN, SOX11, PLEKHG6, IGF1, KDM4C, MED7, WDR47, FAM3D, GRID1, TNC, MYO1G, PARP9, FANCB, ITGB5, DUS2, GABRB2, ZFYVE27, HACD1, GJB2, MAPK8IP3, GABRG1, OR8U9, SFXN5, MLH1, LOC102724428, TNFRSF1B, ZRANB1, TNNI1, MIB1, GCG, RUNX1, RFC4, TRIL, WHR1, PCDHB2, HRAS, RASGRP1, RHBDL2, LGMN, GIGYF2, WNT5A, SUCLA2, MRPL23, PANK4, IL27RA, ENC1, HYAL1, EP400, KCNJ13, VNN1, THOC7, PPP1R10, SMARCE1, ITGB8, UBE2D3, PIERCE1, NTN3, PGR, HTR1B, PIH1D1, SENP1, PDE7A, OR2K2, SFRP2, OBSCN, SLC6A4, IFT172, SYTL4, REG3G, DDX39A, HES7, SLC24A5, SCG5, RNF185, SIRT6, TSLIG1, RCC1, FOSL1, MAPK8IP1, GABARAP, RSPO3, PPARG, HOPX, TNFRSF9, NSMCE2, NPHS2, IRF9, MAGEA2, PPFIA2, FZR1, IL6, LCN6, KRTAP5-5, RBKS, RHOA, FAP, TRPV4, PABPC1L, EIF2AK4, FBXO5, ITGB1, GALR2, MRPL12, EIF2AK1, SMC1A, TUBB8, MINAR1, FOSL2, SEMA6C, G6PD, TRAF3, RAB7A, IL10, SLC39A11, SMAD7, ELK1, PDHX, MTREX, PRKCE, TCOF1, TERF1, STXBP6, DYNC1I1, RBPJ, HLA-B, H2BC3, FOXO4, PECAM1, TAL1, DIRAS3, FMR1, ERAL1, MXD3, MED6, ESYT2, F10, TSPAN32, REST, VPS4A, PDE4B, KCNIP1, SVBP, LHX8, RIN1, GID8, KCNJ8, HLA-DQB1, ENTPD7, EPHA7, PGAM1, MTHFD1, PRICKLE1, YWHAH, RSL1D1, MT-ND6, JAG1, NOS1AP, TFRC, PRPF38A, IKZF1, LMX1A, TFEB, UNC13B, PRNP, EML1, NFIX, GDF5, RIMS2, HOXA5, UBL4A, OR8J1, TCTN1, MST1R, IRF7, NEO1, GPM6B, SLC22A5, MTNR1B, PSMC1, DMTN, RIMS1, NR5A1, PLP1, TRIP11, RAN, OR5L2, RAB40B, IFT74, NPHP1, MYO1E, PLA2G5, IRF4, NFKBIB, MAPK8, TMOD4, ZFYVE19, UHRF1, ME1, LRRC7, HAAO, HIP1R, GPD2, SH3BP4, CYP2C19, SOD2, RFX3, PAXBP1, HOXB5, RAB11A, S100A7, NOS3, TRAF4, KRT23, DHX35, LMOD3, RB1, EPHA8, WNK1, PCM1, DNAAF10, HPD, MBL2, NDUFA12, SUSD4, VIT, IL26, U2AF2, UBXN1, SMCR8, PRKD1, HS2ST1, TNF, ITGB2, DRD2, MAPRE3, FOXM1, TP53, MEIOSIN, RNPS1, UFC1, TBC1D24, WNT3A, SPTA1, ZNF784, PDE12, PXK, HOXA3, SEMA6B, SLFN12, NLRC5, EIF2AK3, ECHS1, NUAK2, PPP1R13B, H2AZ1, NCOA4, TBC1D3L, HNRNPA2B1, MAPK15, GAS2L2, F7, HOXC10, KLRC2, FMN2, MPC2, STK25, RPS27L, IFI16, LAMP1, PIP4K2B, NOP53, TNFSF4, TBX15, EIF4EBP2, XIRP2, LRRC38, TGFB3, MKRN2, OR2J1, IL12RB1, SLC25A6, TPR, NCR3LG1, TESK1, IL18, LEPR, UCN, TMEM109, FBXW11, PDE3A, KLHL20, NUP62, LEO1, NEK7, SLC36A3, IMMT, EDN1, PAPSS2, EXT1, TMEM131L, PLD6, KDM4A, LRP8, KL, PRKAA1, GPRC5B, SMAD4, MCM4, GCC2, GRK2, TBC1D3B, HTR2B, NDFIP1, RBCK1, FOXN4, KDM8, NR0B1, RET, GRM5, CIMAP3, RPS6KB1, ECM2, RECQL5, LRP5, MICAL2, HEXB, KCND1, SEC22B, VAMP2, SULT1A2, NOS1, PIP5K1B, KMT5B, FKBP1B, IPO9, SLIT1, PARN, TMLHE, DEPDC1B, PRAMEF11, RDH5, LAP3, MEIS1, VPS4B, MTMR4, ZGLP1, MARK1, SERPINF2, STAT5B, ROCK1, FHL2, PTAFR, MCAM, EXOC3

Column: peerj-13-20467-s006.xlsx-c5_go_v2023_2_Hs_symbols-Unnamed_464
Genes (376): PHAX, IL33, OBSCN, SVEP1, TIPE3, RPS6, TNF, NEUROD1, NECTIN2, DRD3, IL1B, SESN1, MICAL3, LASP1, GDF6, KCND2, YWHAZ, IGF2, PTPN11, PLPP6, MTMR2, VPS4B, GRID2, MCTP1, RESF1, HIPK3, STMN1, PLK1, FRMPD4, RGCC, ROCK2, HSF1, KMT5C, PARP1, HESX1, GCKR, MEFV, FCRL3, MCM5, PIN1, WHAMM, ECI1, RYK, SLC4A3, IRF7, IFT80, TBX18, PDE7B, SYDE1, KDM5D, SLC17A5, ISY1, GIT1, EPHB1, HACD1, FOXJ2, TWSG1, MTHFD1, RHBDL3, RTF1, IL12RB2, KCNJ14, UFD1, SPTBN1, NTNG1, PRKCI, HOXB7, HMBOX1, PRR16, IFT52, GABRB3, DUSP10, HLA-C, RELA, MXD4, TRAF6, SV2B, LSM10, TNFSF11, NPM1, STAT6, TAMALIN, FASLG, MERTK, EIF3A, SV2A, GABRG2, PIERCE2, SRI, ZNF207, RBP4, THRAP3, RHOB, TEAD2, INPP5K, HNRNPAB, PRR7, NR2E1, MYOZ2, PRAMEF12, RHOXF1, ZBED3, PRKAA1, MAPK3, HPGDS, DIS3L2, SLC27A1, FAAH, F2RL2, TBCE, ESYT3, PASK, DNAJA1, HYAL2, TRIM11, LRRC52, UPK2, MAGEA2B, RFX4, FOXF1, ZC3H10, LIN28B, GAS6, EPGN, EDN2, GABPA, SEMA6C, H2BC4, TERF2, USP4, NOTCH1, LTA, TMEM97, HOXA5, MIPEP, RBX1, LTA4H, PDE1B, TRA2B, SLC25A23, PDE3B, HACD2, NCOA5, SMARCA2, SERPING1, UNC13C, TMEM120A, ZMIZ1, RAB11FIP3, PHC2, FIGNL1, TEFM, VSNL1, UNC93B1, RCC2, NDUFA13, WNT5A, IKZF3, PHYHIP, KCNIP2, GPNMB, SMPD3, RC3H1, GRN, NFKB1, VNN1, RASSF1, RAB8A, OR8J2, SNW1, SULT1A3, LYN, IL2RA, FGD3, GJB3, KDM4B, EXT2, EPHA8, MRPL13, RFC5, TRIP13, FANCC, PPFIA1, RPS6KB2, HOXD1, TGFBR1, SUCLG1, SLC39A12, VDAC1, SLC1A2, TMEM176A, TBC1D4, NEK8, LCK, UCHL1, SEMA6D, TOP1MT, TBC1D3C, OR2J2, ITM2C, MAPKAP1, RAB40C, IRAG2, PRNP, HS3ST3A1, HMGCR, DMXL1, KLHL3, FKTN, JAK1, TAOK1, HLA-DQB2, SDE2, SERPINA1, OR5M1, SNCA, NSMCE3, TNNI2, FOXN1, SLC8A1, SMC3, TMEM25, DRC11, MTUS1, DHX36, JAK3, PSMC2, MED7, SFRP4, PPP1R16B, FAM53B, ENTPD8, KRTAP5-6, FCHO1, MUC13, KDM3A, MTSS2, PCDHB3, VOPP1, SH3RF2, PI4KB, PIH1D1, NUS1, MKRN3, LHX9, UBOX5, GIPC1, GABARAP, NPPC, VASH1, OBSL1, F2, KLB, GRK3, FOXO6, KIRREL3, LEP, ITGB3, WNT7A, PDK1, MITF, IL13, IL6R, UFL1, MYO1F, RDH8, ITGB6, MZB1, TGFB3, MELTF, GPI, CYP2C8, HOXA6, HTR1D, RAB11B, PPP3CA, SIRT7, HTR2C, STK26, PDLIM4, THSD1, MTMR9, NPHP3, EIPR1, EIF4G1, PRKAA2, GCLC, RAP2B, ZNF335, NSDHL, PLEK, RMI1, EML2, ROCK1, TNXB, SLFN13, PRDM1, RBBP4, RIMS2, S100A8, PABPC1L2A, DYNC1I2, KRT24, PDCD10, KLRC3, NFIB, PIP5K1C, TEAD4, LPAR1, MRGPRX2, IL12A, RHOT1, EPAS1, OR2L13, RGS2, MED8, DGKZ, IFI27, SOX4, IRF8, ZNF786, RTN4, DDX39B, PAPSS1, RIN2, UBE2G1, TGFB1, EXOC4, GPRC5C, SORBS1, NPAS4, TNFRSF25, SHROOM2, EFNA5, MMP14, SIX6, MAPT, MAPK8IP2, HADHB, GAS2L3, GDI1, HOXA13, TUBG1, DEFB134, LRRC55, MTTP, PLA2G6, GJA1, RNF187, SNAP23, TMSB10, MMP8, ERCC1, MDK, KHDRBS1, ENDOU, SLC38A1, WNT3, FOXP1, EDA, NLRP1, TRPV6, NFKBIE, UBE2Z, PRPF38B, RNF8, GARNL3, MRPL24, ELK3, RGMA, LHCGR, MARK2, WNT1, TPBG, EIF2B1, FN1

Column: peerj-13-20467-s006.xlsx-c5_go_v2023_2_Hs_symbols-Unnamed_465
Genes (377): PIK3CB, NPM2, TNFRSF4, HAND2, NLRP10, FABP4, KDM5B, EHD2, ECI2, HS3ST3B1, IL2RB, PDE8A, NTNG2, SYMPK, PINK1, FLCN, SLFN14, GJC2, SNRPA1, NDUFA2, CYP2C9, TMEM120B, KCNIP3, JAK2, TINF2, TERF2IP, KRT1, MECP2, RECQL5, RIPK2, MIOX, FOXJ3, WRAP53, DDX3X, SKI, MAPK8IP3, UCHL5, SHQ1, GPLD1, RBBP5, FGD4, MXRA5, SLC39A13, OR2L2, RBAK, HSP90AB1, GSK3B, LIF, SV2C, RUNX2, RHOC, TFAP2A, INS, PTPN2, GCLC, RNFT1, MYPOP, RAB11FIP5, DISC1, PBK, HOXA7, LIMK2, VSIR, MKRN2, SNAP23, NR2F2, SLC25A27, RHOA, RGS4, MXI1, LEPR, HEY1, YY1, ZNF365, MARK3, MRPL27, OC90, MTOR, RHOT2, DYNC1LI1, IL10, SOCS2, HYAL3, SLC8A1, MCM6, ENDOG, MARCKS, SLC17A6, TPM1, STK39, SEMA6D, ITPKA, PDLIM5, TNNI3, REST, KLHL4, KRT25, GFRA1, LCT, KLHDC10, MYB, FCRL5, ZMYND15, GDF7, GRIK1, ZNF808, TOMM70, EPC1, LRFN3, WNT10B, KIF18A, TBC1D5, HRAS, PCBP4, S100A9, GPR137, MNDA, EDIL3, NCOA6, IHH, HOXD10, NSMCE4A, HPS1, SLC10A1, S100A8, HACD2, TRAPPC2B, MMP9, RPE65, TGFBR1, FCHO2, RIN3, SNAP25, PRAMEF14, HLA-DRA, FBLN1, GABARAPL2, RIDA, SDF2, TNFSF13, PIP5KL1, HNRNPC, HOXC13, SMC5, LAT, SPHK2, WDR41, PPP3CB, NPHP4, RAPGEF1, LPAR3, EIF6, UBR1, STMN3, MELTF, NPHP1, SERPINA10, PARP11, TBC1D3D, RENBP, PICALM, MIS12, LSM11, KDM6B, FNIP1, TEK, NOTCH2, ITGB8, DEFB135, FPR1, ZEB2, TAOK2, DNAJA3, MESP1, SLC1A3, F2RL3, IL12B, NFE2L2, OR9A2, EPHB2, MMGT1, VDAC2, GAS6, PIAS1, MED9, PPP3R1, FARP1, MED8, FRRS1L, IFT57, NPBWR1, TBR1, PSMC3, IFI35, USP15, FIS1, SESN2, IRGM, LRRC55, TRIM15, PAPSS2, PICK1, SYNJ2BP, STC2, VCP, RNPEP, GAS7, DRC11L, ZNF207, EZH2, LRRC8A, HMGCS1, TOP3A, GATA1, PPIF, PDE8B, EXOC5, H2BC5, OR5M10, JARID2, HTR1E, SLC30A2, EVA1A, GRM2, PRKD1, KIT, RGS14, IL4, NUS1, KLF10, UFM1, FRMD7, TBX2, MTX2, SPTBN5, RUVBL1, OR8J3, MUC2, USF1, RPS6KB1, MAGEC2, MYO1G, IRF9, MTHFD2L, PIN1, TNFRSF11A, TARDBP, MEGF10, HNRNPA1, WNT3A, SLC38A2, RHOD, RC3H1, PABPC1L2B, PLTP, RACK1, ZC3H13, PRDM14, TRAF7, OGDH, NFKB2, METTL14, MARCHF7, PDK2, UTP11, EDN3, WNT6, RAB8B, SOX8, TMSB15A, NFKBIL1, NFKB1, UBE2G2, HAGH, WASL, MT-CO2, TUBG2, GLB1, PITPNA, PLA2G7, PLK2, TERT, TMEM176B, SULT1A4, UPK3A, SIX1, SUCLG2, RPS6KC1, PRPF39, NPR2, PROM2, URI1, RND2, IFT81, MAPKAPK5, GP1BA, EIF5A, RNF19A, KCND3, GJB4, STC1, RAMP3, PDE4B, SHANK2, IL13RA2, TGFBRAP1, F2R, DLG1, TNF, SLC9A1, OLFM2, TSPO, GABRG3, ELANE, GDPD5, KRTAP5-7, TIA1, TNC, DHX37, DRD4, KLRC4, RC3H2, TRIP4, SOST, VPS11, SEMA7A, SMARCA4, LIPG, GABRD, PRRT2, VASH2, KCNJ15, ERCC3, ZNF324, EML3, GPRC5D, RIMS3, EP300, EIF2B2, ITIH3, EPHA1, PDGFA, TYK2, SNCAIP, IL2, HTR3A, RFTN1, DYNLT1, LYZ, SYK, PCDHB4, ING1, ROCK2, HLA-DPA1, PHF23, MRPL14, IL13, PLN, LTF, PTAFR, ENO1, RFC1, FOXJ1, IVNS1ABP, LONP2, TRAT1, PRDX5, FANCD2, OR2J3, NBN, HLA-DRB1, PRKCB, DMXL2, MME, FOXN4, TICAM1, NEK9

Column: peerj-13-20467-s006.xlsx-c5_go_v2023_2_Hs_symbols-Unnamed_466
Genes (375): WNT7A, SLX9, USP15, SLC10A2, TGFB1, HPN, PCK1, HAL, PLAAT1, HPS4, LTK, PRKCG, FOXM1, IL13, PDGFC, KRTAP5-8, HLA-DRB1, TRAF2, GSX2, NPFF, EXOC6, FXR1, RC3H2, MUC4, MERTK, NCOR1, KLRC4-KLRK1, TMEM150C, LPCAT1, VPS13A, IQCF1, MUSK, ZNF804A, PENK, GLMN, EPG5, KDM7A, DNAJB6, NR4A2, NLRP2B, DTNBP1, NFKB2, TMED9, LDLR, SOD3, MYL11, TUNAR, EPHB3, DDX3Y, SIAH1, KLHL22, TMSB15B, TNFRSF11B, HMGA2, LSM14A, EXT1, GABRP, PRSS12, FCHSD1, SEMA7A, FGD5, PMVK, TNNT1, JARID2, MED1, ZBTB17, HACD3, SLC41A3, PHKG2, WDR11, PRNP, SERPINA11, VHL, RGS2, SESN3, FBLN5, OCRL, HYOU1, PRPF4, MYO1H, WDR54, GPRC6A, PREB, GABRE, UBE2H, IL4I1, EDNRA, UBASH3B, MCM7, MYB, PLK3, SMAD1, SOD1, SMC6, TBX5, PTPN22, HMGCS2, MYH10, IL11, TBC1D3E, NFKBIZ, PDK3, EFEMP2, IST1, OR8K1, PARP3, NPY, NGFR, RHOB, LRIF1, TACR1, DRC4, SLC17A7, SHANK1, PIK3CG, GRM5, SNAP29, PSMC4, LY6G6F, ITSN2, CIMAP3, HTR1F, ZYX, TPPP, RPTOR, LRATD1, RETSAT, HS6ST1, DLGAP5, MARCKSL1, TREX1, UTP14A, SLC26A3, OGDHL, EPHA10, SPTSSB, PRDX6, FABP5, USH1C, TNFSF11, DIXDC1, S100A9, ZCCHC8, SULT1B1, MME, LACC1, KAT2B, NIM1K, MMP14, UCN, NCF1, PRICKLE1, RELB, KEAP1, STC2, SH2B3, MOS, SDF2L1, ING2, TCTN1, NOTCH3, RPS6KB1, NTRK1, ZNF488, FNIP2, DNAJA3, RANGRF, VTCN1, RIMS4, GDAP1, FNDC4, MMACHC, ELMO1, MAZ, PRAMEF15, MEX3C, HLA-DPB1, MUS81, HNRNPA2B1, PCF11, GATA3, OR5M11, LAYN, RHOG, OGT, RAPGEF2, PDPK1, ENOSF1, ZNF449, RFC2, RBBP7, MAPT, MEN1, MAST1, FANCE, MMP12, LYN, PITPNB, NPR2, SYNM, PDGFB, FPR2, IL2RG, SWAP70, PARP1, MEP1A, ITIH4, TEX15, HNRNPD, H2BC6, PICK1, FEM1B, PML, TAOK3, TRIM21, GATA1, STK11, NFKBID, MRPL28, KITLG, ELANE, S100A11, KCNIP4, ISG15, SLC38A3, IFI44L, RBBP6, WWTR1, SYK, KLHL5, HTR3B, GBA1, F2RL1, EPC2, PPP3CA, RAD18, RNF14, NPHP4, FASLG, RIPK1, UBB, JAK1, GAD1, IFT80, LRFN4, NDUFA3, EDF1, MACIR, MOCS3, IL20, KCNE1, ERCC4, JAK3, GKN1, KRT26, MARK4, TREM2, MIB2, KCNJ16, DHX38, RABEP1, PIP5K1A, TRA2A, UBR2, SRD5A1, RNFT2, TNN, GRIK2, FOXN1, ZNF814, LFNG, RHOA, RNF19B, VEPH1, NLRC3, TICAM1, HSPA1A, METTL3, TMEM178A, HAVCR2, TICAM2, GPR137B, ECSIT, PTCD3, NTHL1, TP53, SBSPON, RIGI, FRS2, OR2L3, HEY2, FKBP8, IL10, PCDHB5, RAB12, PKD1, MRPL15, ZNF655, SKIL, PQBP1, GDF9, MYT1L, PRRX1, SNAP25, DYNC1LI2, SLC39A14, MISP, RYR2, IL15, TARBP2, PABPC3, SAMD4A, HOXA9, INSIG1, SMARCB1, TJP1, SLC8A2, RNF157, EML4, MMRN2, OR10J5, RNPEPL1, ULK1, SOX10, TFAP2A, GJB5, TFAM, FOXO1, CYP2D6, SPINK1, SLC1A4, TNR, HOXB13, PDE8B, EZR, GSK3A, TNFSF13B, LITAF, VDR, HRG, PRKCD, GGNBP2, MAGI2, RPS6KL1, ENPEP, RING1, GPATCH3, OR9A4, MTM1, WNT5A, TBC1D7, IFT88, SUPV3L1, WNT4, LIMK2, LRRK2, RHOD, DEFB136, TCAF1, TRRAP, REEP3, USP17L2, SUCNR1, SNCB, KLF11, EIF2B3, MYC, F3, GFRA1, SIRPA, IRX1, HOXD11, RGN, MPL, OR2K2
